Paper: PMC12176161
Source: Rummagene, which extracts columns of genes from supplementary tables. Genes are given as human symbols even where the study used another organism, and not in the table's order.

Column: pone.0321967.s001.pdf-0-Gene_dbSNP
Genes (6): SUSD5 ACAA1 HAUS6 HAT1 LAMB3 LRRC56

Column: pone.0321967.s001.pdf-1-None_1
Genes (6): OPCML LGALS8 MYO18A PSMG1 NKAIN2 WDR49
